Paper: PMC8819338
Gene lists read by software from the paper's tables and supplementary files (Rummagene). Names were converted to human gene symbols, whatever the organism studied; row order is not kept.

Column: CAS-113-489-s007.docx-0-Name
Caption: calculate the P values. The sequences of quantitative RT‐PCR primers are listed in Table **S1**  Table S1  Click here for additional data file
Genes (9): CDH1 GATA3 KDM1A CTNNA1 CLDN3 ESR1 SNAI2 ACTB VIM
